Gene lists read by software from the paper's tables and supplementary files (Rummagene). Names were converted to human gene symbols, whatever the organism studied; row order is not kept.

Genes (27): BBS1 BBS2 BBS4 BBS5 BBS7 BBS9 IFT122 IFT140 IFT172 IFT20 IFT22 IFT27 IFT38 IFT43 IFT46 IFT52 IFT54 IFT56 IFT57 IFT70A IFT74 IFT80 IFT81 IFT88 TTC21B TTC8 WDR19
Column: 42003_2023_5002_MOESM4_ESM.xlsx-supplementary_data_7-gene_name
Caption: a Maximum likelihood tree estimated by RAxML with **1**  Supplementary Data 1-14

Genes (13): A4GALT EDA FBXO3 GAPDH GPI LAP3 MDH2 MMP12 PC PCK2 PEPC TPI1 UBR5
Column: 42003_2023_5002_MOESM4_ESM.xlsx-supplementary_data_13-abbreviation
Caption: a Maximum likelihood tree estimated by RAxML with **1**  Supplementary Data 1-14

Paper: PMC10328945
